Paper: PMC11271514
Gene lists read by software from the paper's tables and supplementary files (Rummagene). Names were converted to human gene symbols, whatever the organism studied; row order is not kept.

Column: 41598_2024_67067_MOESM1_ESM.docx-0-Antibody
Genes (5): CD19 CD4 CD8A IL7R PTPRC
